Source: Rummagene, which extracts columns of genes from supplementary tables. Genes are given as human symbols even where the study used another organism, and not in the table's order.

Genes (7): NOTCH1, HDAC5, EP300, PRMT2, NOTCH2, DNMT3A, RPS6KA3
Column: ijms-14-03376.nxml--Gene
Caption: The seven genes downregulated in pediatric ALL are listed in **Table 3**  Genes encoding epigenetic chromatin modification enzymes downregulated in normal karyotype B cell pediatric ALL compared with normal controlsHDAC5NOTCH2NOTCH1EP300PRMT2DNMT3ARPS6KA3

Paper: PMC3588049
